Paper: PMC10354135
Gene lists read by software from the paper's tables and supplementary files (Rummagene). Names were converted to human gene symbols, whatever the organism studied; row order is not kept.

Column: 10875_2023_1505_MOESM1_ESM.docx-3-Genetic_defect
Caption: medical history category (e.g., intestinal infection, severe pneumonia) are defined in detail in Table S**1**  (DOCX 1314 kb)
Genes (32): WAS, XIAP, ITGB2, STAT3, IL2RA, NLRP3, CARD11, SH2D1A, ZAP70, CD40LG, ADA, IL10RA, NCF1, CYBB, RAG1, JAK3, RAG2, DOCK8, LIG4, IL7R, CYBA, IL10RB, DCLRE1C, IL2RG, LRBA, CD3E, NCF2, CIITA, STAT5B, ELANE, FOXP3, TRNT1
